Paper: PMC9714362
Source: Rummagene, which extracts columns of genes from supplementary tables. Genes are given as human symbols even where the study used another organism, and not in the table's order.

Column: DataSheet_1.docx-0-Family
Caption: the relationship between species and forecasting gene functions. Furthermore, the Codon-based dN/dS ratios ( **Table S5**)  Click here for additional data file
Genes (7): ALDH1A3 ALDH3A2 ALDH8A1 ALDH1B1 ALDH2 ALDH3A1 ALDH1A1
